Paper: PMC3376659
Gene lists read by software from the paper's tables and supplementary files (Rummagene). Names were converted to human gene symbols, whatever the organism studied; row order is not kept.

Column: v1.xml-Table_1-Mm
Genes (7): CCR4, CNOT4, CNOT2, CNOT7, CNOT8, CNOT3, CNOT1
